Paper: PMC8434178
Source: Rummagene, which extracts columns of genes from supplementary tables. Genes are given as human symbols even where the study used another organism, and not in the table's order.

Column: molecules-26-05131.nxml--Gene_Name
Caption: more active ligand data were randomly selected as virtual orphan GPCRs in this study (**Table 1**)  List of 52 GPCRs that were selected as virtual orphan targets in this study. In the table, the active column shows the number of ligands that are active (≤1μM), and the inactive column shows the number of ligands that are inactive (≥3μM)ADRA1AADRA1BADRA1DADRB1ADRB2ADRB3AGTR1AGTR2CCKBRCCR2CCR5CHRM1CHRM2CHRM3CHRM4CHRM5CRHR1CXCR3EDNRAFFAR1GHSRGLP1RGNRHRGPR119GPR55HCRTR1HCRTR2HRH1HRH3HRH4HTR1AHTR1BHTR1DHTR2AHTR2BHTR2CHTR6HTR7MC4RMCHR1NPY5ROPRD1OPRK1OPRL1OPRM1P2RY12PTGDR2S1PR1TACR1TACR2TACR3TSHR
Genes (52): ADRA1A, ADRA1B, ADRA1D, ADRB1, ADRB2, ADRB3, AGTR1, AGTR2, CCKBR, CCR2, CCR5, CHRM1, CHRM2, CHRM3, CHRM4, CHRM5, CRHR1, CXCR3, EDNRA, FFAR1, GHSR, GLP1R, GNRHR, GPR119, GPR55, HCRTR1, HCRTR2, HRH1, HRH3, HRH4, HTR1A, HTR1B, HTR1D, HTR2A, HTR2B, HTR2C, HTR6, HTR7, MC4R, MCHR1, NPY5R, OPRD1, OPRK1, OPRL1, OPRM1, P2RY12, PTGDR2, S1PR1, TACR1, TACR2, TACR3, TSHR
